Paper: PMC12385221
Source: Rummagene, which extracts columns of genes from supplementary tables. Genes are given as human symbols even where the study used another organism, and not in the table's order.

Column: entropy-27-00876.nxml-Table_9-Criteria
Genes (6): C7 C6 C5 C2 C4A C3
